Gene lists read by software from the paper's tables and supplementary files (Rummagene). Names were converted to human gene symbols, whatever the organism studied; row order is not kept.

Genes (170): ABCA13, ACOXL, ADAM19, ANKUB1, AP1S2, APLF, APOA1, ATP11A, B4GALNT4, BACH2, BAMBI, BASP1, BTNL9, C11orf21, CACNA1H, CACNA2D4, CCDC152, CCL26, CCN6, CCNP, CD86, CDH8, CDON, CDYL2, CECR2, CERS3, CES4A, CFP, CGB5, CGB8, CHP2, CHRNA7, CLDN8, COL4A6, COXFA4L3, CRACR2A, CRISP3, CRISPLD1, CXCL17, DISP3, DLL1, DPF3, DPP4, DRD1, DRP2, EDARADD, ENDOU, ESX1, EVI2A, EVI2B, FAM131B, FAM174B, FAM184A, FAT3, FAXDC2, FEZ1, FGF1, FOXF1, FOXP2, FSD1, GABRG2, GAL, GARIN5B, GATA4, GATM, GBGT1, GIMAP6, GRIN1, GSTT1, HAP1, HAPLN1, HAPLN3, HAVCR1, HEY2, HMSD, HORMAD1, HSD17B6, IGF1R, IGFBP2, IGFN1, IL1RAPL1, IL4I1, IL7, IRAG2, IRF5, ISX, ITGAM, KATNAL2, KBTBD12, KCNAB2, KCNH4, KCNQ5, KLK6, KRT4, LAMP5, LARGE1, LCP1, LPAR3, LRIG1, LRP4, LRRN2, MAGEA1, MAGEA3, MAGEA6, MAGEB17, MAGEB2, MAGEE1, MAGEH1, MEIS3, MKRN3, MMP16, MRAP2, MYO1F, NCF1, NDP, NEU4, NFASC, NKAIN2, NKD2, NTRK1, NTRK2, OLFM2, OLR1, PGLYRP3, PGLYRP4, PIK3C2G, PRDM5, PRRT4, PTPN20, RAB36, RAB3B, RAB9B, RASGEF1A, RASSF10, RERG, RFX8, RGS20, RGS7, RIC3, RIPOR3, RRAGD, RTBDN, S100A8, S100A9, SCG2, SCNN1B, SERPINB13, SHOC1, SLC2A2, SLC30A4-AS1, SLC5A5, SLITRK6, SMC1B, SNORC, SPINK4, SPTSSB, ST6GAL1, TCF24, TDRD5, TFCP2L1, TFR2, TLDC2, TMEM233, TMPRSS11A, TNFRSF8, TRIM29, TRIM40, TTC28, WNK2, ZNF682
Column: 12935_2022_2785_MOESM2_ESM.xlsx-工作表_1_-_Supplementary_Table_1-Supplementary_Table_1_Intersection_of_DEGs_between_resistant_and_sensitive_PC_cell_lines
Caption: (NCCN) guideline. Current clinical chemotherapy for PDAC is mostly based on 5-FU and GEM [1**2**]  Additional file 2: Table S1. Intersection of DEGs between resistant and sensitive PC cell lines

Genes (39): ADGRL3, BTBD6, C16orf54, C6orf15, CADM2, CDC42EP3, CLDN11, CNIH3, COL4A1, COL8A1, CSF2RA, CTSG, DDIT4L, DPYD, IDO1, JPH3, KCNQ3, MAFB, MS4A1, NRG2, NTNG1, PARP15, PDCD1LG2, PDE3A, PIP5K1B, PTCHD1, PTN, SLC44A5, SMOC2, SPP1, TBX20, TH, TIMP2, TMEM200A, TNFRSF6B, TNFSF18, TTPA, VCAN, ZNF280A
Column: 12935_2022_2785_MOESM2_ESM.xlsx-工作表_1_-_Supplementary_Table_1-Unnamed_1
Caption: (NCCN) guideline. Current clinical chemotherapy for PDAC is mostly based on 5-FU and GEM [1**2**]  Additional file 2: Table S1. Intersection of DEGs between resistant and sensitive PC cell lines

Genes (384): A1CF, ACADL, ACKR3, ACP7, ADAM23, ADAMTS3, ADGRL2, ADM, ADRA1D, AGXT, ALPL, ALPP, AMOT, ANGPTL2, ANKRD1, ANKRD40CL, ANO5, ANOS1, AP1M2, APOE, AQP4, ARFGEF3, ARHGAP24, ARHGAP28, ARHGAP31, ARHGAP40, ARHGAP8, ARHGDIG, ARK2C, ARPC1B, ARSI, ATP10A, ATP6V0D2, ATRNL1, B3GALNT1, B3GALT1, B3GNT6, BCL11A, BCL2A1, BNIP3, BTG2, C1QTNF1, C1QTNF8, C8G, CA11, CA13, CA3, CACNA1A, CACNA1D, CACNA2D1, CADPS2, CALCA, CALML6, CAMK4, CARD11, CARNS1, CCDC169, CCL15, CCN1, CD302, CD38, CDH2, CDHR5, CDK14, CDK15, CDK5R2, CFAP58, CGNL1, CHST4, CISH, CKMT1B, CLCN4, CLDN10, CLEC18B, CLRN3, CNN3, CNTFR, COL22A1, CRABP2, CREB3L3, CSMD3, CST5, CST6, CTHRC1, CYP1B1, DDC, DDO, DDX43, DGKG, DLX3, DMD, DOCK10, DOCK4, DSCAM, DTHD1, DUSP5, DYNC1I1, EBI3, EDIL3, EDN2, EFEMP1, EFHC2, EFNA2, EHD3, EIF4E3, ELAPOR1, ELL2, ELOVL4, ENPP5, EPHA8, EPHX2, ERICH3, ERICH5, ESYT3, FADS1, FAM110B, FAM171B, FBXO36, FGA, FGF14, FHOD3, FIGN, FLNC, FLRT2, FMO5, FOXA2, FOXL2, FREM2, FRMD6, FZD9, GAD1, GALNT14, GJA1, GLP1R, GLTPD2, GLUL, GNB4, GPD1, GPR27, GPRC5B, GPRIN2, GPX3, GUCY1A1, GUCY2C, GYG2, H3-7, HACD4, HECTD2, HEG1, HMX2, HMX3, HSPB8, HTR1B, HTR7, HTRA3, HYDIN, ICAM1, IGF2, IGFBP7, IGFL2, IL31RA, IL6, INHBB, INPP5D, ITGA1, ITGB3, ITGBL1, JHY, JPH2, KCNG1, KCNJ2, KCNJ3, KCTD12, KCTD19, KHDRBS3, KIAA0408, KIT, KLF12, KLF2, KLRK1, KNDC1, KRABD1, L3MBTL4, LAMP3, LARGE2, LCA5, LDHB, LGALS2, LGALS4, LGR5, LHFPL6, LPAR1, LPCAT2, LRRC36, LRRC4C, LRRIQ1, LRRN4, LY6K, LYPD6, MAMDC2, MAP1B, MAP9, MARK1, MAST4, MCTP2, MICB, MICU3, MID1, MID2, MLLT3, MME, MMP11, MNS1, MPDZ, MTCL3, MTMR8, MXRA5, MYB, MYO5C, MYRFL, NALCN, NAP1L2, NAP1L5, NAV2, NEGR1, NETO1, NETO2, NHERF4, NKX2-8, NMNAT3, NPNT, NPSR1, NPY4R, NPY5R, NR0B2, NRG1, NSUN7, NUPR2, OOEP, OTOG, P2RX6, PAIP2B, PAPPA, PARD3B, PAX9, PCDHB8, PDE6B, PGAP4, PKDCC, PLAGL1, PLCB4, PLOD2, PLPP4, POPDC1, PPP1R3C, PPP1R9A, PPP2R2B, PREX1, PRICKLE2, PRKCQ, PRKD1, PRODH2, PRR16, PTGIS, PTPN13, PTPRM, RASAL1, RBM11, RECK, REG4, RFLNA, RGPD3, RGPD8, RHOBTB1, RHOBTB3, RND2, RNF144B, RNF180, RPL39L, RPS6KA6, RTKN2, S1PR1, S1PR3, SAA1, SAA4, SAMD15, SCAND3, SCN2A, SCN9A, SCNN1G, SEMA3E, SEMA7A, SERTAD4, SETBP1, SHISA2, SLAIN1, SLC16A12, SLC16A7, SLC22A31, SLC26A3, SLC30A10, SLC35D3, SLC47A2, SLC4A4, SLC6A20, SLC7A2, SLCO2B1, SLFN11, SMIM10, SORBS1, SOSTDC1, SPART, SPEF2, SPMIP4, SSTR5, STC2, STK32B, STK33, STX11, SUSD3, SV2A, SYT9, TBX4, TLCD4, TLE4, TLR2, TM4SF20, TMEM132B, TMEM150B, TMEM163, TMEM176A, TMEM176B, TMEM238L, TMEM25, TMEM37, TMEM74, TMIGD1, TMSB15B, TMTC1, TOX, TPO, TRAM1L1, TRPM6, TRPV2, TSPAN2, TSPAN5, TTBK1, TUSC1, UBASH3B, UNC5C, USH1C, UTRN, VANGL2, VAX1, VPS35L, WDR72, WNT7A, XKR9, XYLT1, ZBTB10, ZBTB7C, ZC3H12C, ZC3H12D, ZDBF2, ZNF114, ZNF185, ZNF221, ZNF229, ZNF257, ZNF334, ZNF354C, ZNF365, ZNF439, ZNF525, ZNF572, ZNF625, ZNF665, ZNF695, ZNF726, ZNF738, ZNF804A, ZNF813, ZNF844, ZNF93
Column: 12935_2022_2785_MOESM2_ESM.xlsx-工作表_1_-_Supplementary_Table_1-Unnamed_2
Caption: (NCCN) guideline. Current clinical chemotherapy for PDAC is mostly based on 5-FU and GEM [1**2**]  Additional file 2: Table S1. Intersection of DEGs between resistant and sensitive PC cell lines

Genes (182): ABAT, ABCA6, AGAP4, AGR3, AKR1B10, AKR1B15, ALDH1A1, ALPK3, AMY2B, ANXA10, AOC3, AOX1, AQP5, AREG, ARHGEF38, ASIC3, BAIAP2L2, BCL2L15, BNIP5, C1S, C2CD4A, CABP4, CACNA1F, CAPN3, CARD9, CCBE1, CCL22, CDK18, CEACAM5, CEACAM6, CFI, CHST9, CIMIP2A, COX7A1, CPQ, CPT1C, CRYGS, CSF3, CST1, CXCL14, CXCL6, CYP1A1, CYP3A5, DAW1, DBP, DCLK1, DNAH7, DOC2A, DSG3, DUOX2, EGF, EPS8L3, F5, F7, FA2H, FAM229A, FCHO1, FER1L6, FGB, FGF17, FGF19, FHL1, FOXF2, FUT6, FXYD6, GABRP, GBP2, GBP6, GCNT3, GGT1, GIPR, GJB1, GPR179, GPX2, GRB7, GSDMB, HABP2, HCN1, HHLA2, HLA-DQB2, HNF1B, HOPX, HSD17B3, IL10, IL1R1, INSL3, KCNK5, KIF17, KLK7, KLK8, KRT23, LEMD1, LINGO2, LIPC, LRCH2, LRG1, LRRC39, LYPD6B, LYZ, MACC1, MIA2, MMP2, MMP7, MPO, MSRB3, MUC20, MUC4, MYO3B, NLGN3, NMUR2, NOD2, NOTCH3, NOXA1, NPY1R, NUAK1, ONECUT2, OR2I1, PANX2, PCDHA2, PDZK1IP1, PIGR, PKHD1, PKNOX2, PLEKHA4, PLEKHG4B, POF1B, PROM1, PRSS1, RAB17, RAB27B, RASSF6, RDH16, RGL3, RHEX, RIMS2, RND1, RORC, SACK1E, SELENBP1, SERPINA3, SERPINA4, SERPINB3, SERPINB4, SERPINE1, SERPING1, SGK2, SGPP2, SLC26A9, SLC30A2, SLC34A2, SLC35F3, SLC38A3, SLC39A2, SLC44A4, SLC49A3, SNTB1, SOX2, SPMIP3, STEAP4, TBC1D3C, TCN1, TESC, THBS2, TINAG, TJP3, TLR7, TMEM125, TMEM154, TMEM45B, TMPRSS11E, TMPRSS4, TNS1, TRIM31, TRIM44, TRIM74, TSPAN8, UBD, UGT1A10, VTCN1, ZIK1, ZNF418, ZNF662
Column: 12935_2022_2785_MOESM2_ESM.xlsx-工作表_1_-_Supplementary_Table_1-Unnamed_3
Caption: (NCCN) guideline. Current clinical chemotherapy for PDAC is mostly based on 5-FU and GEM [1**2**]  Additional file 2: Table S1. Intersection of DEGs between resistant and sensitive PC cell lines

Genes (28): A1BG, ATOH8, CDH23, CERK, CLDN18, DBNDD1, EDA2R, ELFN1, FABP4, FAM133A, GEM, IL1RAPL2, MYPN, NAP1L3, NRGN, PSG4, PTCHD4, QPCT, RGS11, RLBP1, S100A4, SFTPA2, TBX15, TMEM131L, TSPAN11, WASHC2A, WSCD1, ZNF610
Column: 12935_2022_2785_MOESM2_ESM.xlsx-工作表_1_-_Supplementary_Table_1-Unnamed_4
Caption: (NCCN) guideline. Current clinical chemotherapy for PDAC is mostly based on 5-FU and GEM [1**2**]  Additional file 2: Table S1. Intersection of DEGs between resistant and sensitive PC cell lines

Genes (6): CALB2, NLRP2, STOX2, TSPYL5, ZNF518B, ZNF883
Column: 12935_2022_2785_MOESM2_ESM.xlsx-工作表_1_-_Supplementary_Table_1-Unnamed_5
Caption: (NCCN) guideline. Current clinical chemotherapy for PDAC is mostly based on 5-FU and GEM [1**2**]  Additional file 2: Table S1. Intersection of DEGs between resistant and sensitive PC cell lines

Genes (45): ADGRV1, ANKS4B, CADM1, CDH17, CDHR2, COL5A3, COL9A2, DACT1, DTNA, EVL, EYA1, FOXC2, GNG4, GPA33, GPR37, GRIP1, GRPR, HEPH, IGF2BP1, IGSF1, LRMDA, MAT1A, MCAM, MOGAT3, MUC17, MYO1A, MYO7B, PAK3, PCDHB2, PCDHB6, PLCH2, RHCG, SNCA, SPAG17, STAC, SULT4A1, TBX18, TFAP2C, TFF3, TMEM156, TMEM45A, TSLP, TTLL7, VWDE, ZNF486
Column: 12935_2022_2785_MOESM2_ESM.xlsx-工作表_1_-_Supplementary_Table_1-Unnamed_6
Caption: (NCCN) guideline. Current clinical chemotherapy for PDAC is mostly based on 5-FU and GEM [1**2**]  Additional file 2: Table S1. Intersection of DEGs between resistant and sensitive PC cell lines

Genes (11): CP, ENPEP, FGD5, FSIP2, KRT13, KRT20, PALMD, PLCB1, ST6GALNAC5, SYT13, UBXN10
Column: 12935_2022_2785_MOESM2_ESM.xlsx-工作表_1_-_Supplementary_Table_1-Unnamed_7
Caption: (NCCN) guideline. Current clinical chemotherapy for PDAC is mostly based on 5-FU and GEM [1**2**]  Additional file 2: Table S1. Intersection of DEGs between resistant and sensitive PC cell lines

Genes (8): CAVIN2, CCDC190, IGFBPL1, KIF5C, MYBPH, NKX2-5, RGS4, TRIM55
Column: 12935_2022_2785_MOESM2_ESM.xlsx-工作表_1_-_Supplementary_Table_1-Unnamed_9
Caption: (NCCN) guideline. Current clinical chemotherapy for PDAC is mostly based on 5-FU and GEM [1**2**]  Additional file 2: Table S1. Intersection of DEGs between resistant and sensitive PC cell lines

Genes (50): ABCB1, ABI3BP, ACSS3, ADAMTSL3, ADGRE2, AKR1C1, ARMCX2, ARSL, BMP3, C14orf132, CD14, CD7, CEP15, COL17A1, COL1A2, COL4A2, DMRT2, DRC11, EPHA4, EYA4, FBN2, GABRB3, HOXC11, HOXC9, HS6ST2, KCNT2, KIAA1549L, KLK5, LMNTD1, LRRTM1, MAF, MCHR1, MEI4, NCR3LG1, NPFFR2, OLFML3, PNMA8A, RAET1E, RNF17, RPS4Y1, SALL1, SALL2, SLC14A1, SUCNR1, TAFA5, TNFSF11, UBE2U, USP9Y, ZFP37, ZFY
Column: 12935_2022_2785_MOESM2_ESM.xlsx-工作表_1_-_Supplementary_Table_1-Unnamed_10
Caption: (NCCN) guideline. Current clinical chemotherapy for PDAC is mostly based on 5-FU and GEM [1**2**]  Additional file 2: Table S1. Intersection of DEGs between resistant and sensitive PC cell lines

Genes (21): ABCA8, ADD2, ARHGEF6, CALHM4, COL12A1, CRMP1, CYP7B1, DENND2A, DOCK11, EVC, FBXO27, GGT5, MATK, MLXIPL, P4HA3, PCDH20, PDIA2, RSPO4, SDC2, SLC25A41, SLC6A12
Column: 12935_2022_2785_MOESM2_ESM.xlsx-工作表_1_-_Supplementary_Table_1-Unnamed_11
Caption: (NCCN) guideline. Current clinical chemotherapy for PDAC is mostly based on 5-FU and GEM [1**2**]  Additional file 2: Table S1. Intersection of DEGs between resistant and sensitive PC cell lines

Genes (12): BICC1, GPC4, ITM2A, LIPG, LRRN1, MFGE8, MITF, NECAB2, NRG3, PCDHB16, TLE2, ZNF43
Column: 12935_2022_2785_MOESM2_ESM.xlsx-工作表_1_-_Supplementary_Table_1-Unnamed_12
Caption: (NCCN) guideline. Current clinical chemotherapy for PDAC is mostly based on 5-FU and GEM [1**2**]  Additional file 2: Table S1. Intersection of DEGs between resistant and sensitive PC cell lines

Genes (6): ANPEP, CAPN13, DNALI1, SFTA2, SLC13A5, TFPI2
Column: 12935_2022_2785_MOESM2_ESM.xlsx-工作表_1_-_Supplementary_Table_1-Unnamed_13
Caption: (NCCN) guideline. Current clinical chemotherapy for PDAC is mostly based on 5-FU and GEM [1**2**]  Additional file 2: Table S1. Intersection of DEGs between resistant and sensitive PC cell lines

Paper: PMC9714099
